Paper: PMC6829752
Source: Rummagene, which extracts columns of genes from supplementary tables. Genes are given as human symbols even where the study used another organism, and not in the table's order.

Column: mmc2.xlsx-Sheet1-Genes
Caption: and ISLR2 that are highly correlated with ASCL1 expression in RPCs (Figure 2C and **Table S1**)  Table S1. Top 100 Genes with Highest Spearman Correlation with ASCL1 in RPCs, Related to Figure 2
Genes (61): ANKS1B, ASCL1, BACE2, BHLHE22, CABLES1, CACNA2D3, CAPN9, CCDC146, CCDC33, CCDC81, CCND1, CDKN2C, CERKL, CFAP144, CFAP47, CFAP54, CIMIP1, CKB, COL17A1, COL8A2, CPT1A, CRYBA2, CXCL17, DNAI1, EMP1, FAAH, FIBIN, FLVCR2, GABPB2, HSPA2, INSM1, ISLR2, JOSD2, KDR, LRRC46, LRRC73, LRRTM2, MAMLD1, MEIOC, MX1, NEK5, NEUROG2, NME9, PARD6A, PAX7, PIK3CD, PLK5, PRSS3, PRSS35, QRFP, ROPN1L, RUMY4, SHISAL1, SPAG17, SYCP2, SYT5, TEX26, TRIM67, TRPV3, UTS2B, ZMYND10

Column: mmc3.xlsx-Sheet1-Gene_symbol
Caption: clustering algorithm on all 309 single cells, and identified six clusters (Figure 4A and **Table S2**)  Table S2. Differential Expressed Genes in the Three RPC Clusters (Clusters 1, 3, and 5) Identified in the Initial Unbiased Clustering, Related to Figure 4
Genes (70): ACKR3, ALDOC, ANKS1B, ANXA2, ARHGEF26, ATP1A2, BAZ2B, CALB1, CCL2, CCND1, CCNYL1, CDH6, CKB, CLDN1, CLVS2, CNTN5, COL13A1, COL25A1, CPAMD8, CRABP1, CRB1, CRYBB3, CYP1B1, DCLK1, DCX, DTX4, ENO1, ENO3, EPB41, FAR2, FRAS1, FZD5, GJA1, GPI, GPM6A, GPM6B, GRB10, GSTP1, HES1, HMGA1, ISLR2, KIAA1217, LCA5, LRATD1, MAF, MAP1B, MOB3B, MOV10, MSI2, NDRG4, NPM1, NRCAM, PAX2, PFN1, PKM, PLP1, RAB31, RFX5, RORB, RTN4, S1PR3, SCD, SELENOP, SEMA5A, SLF1, TKT, TMSB10, TNRC18, TPI1, TTYH1
